Paper: PMC9418141 (part 2 of 2)
Source: Rummagene, which extracts columns of genes from supplementary tables. Genes are given as human symbols even where the study used another organism, and not in the table's order.

Column: 42003_2022_3831_MOESM4_ESM.xlsx-LCL_scCOPs-Unnamed_5
Caption: individual, we obtained the union of COPs stemming from the different experiments (Supplementary Fig. **1**)  Supplementary Data 1
Genes (1462): CFLAR HSP90AB1 CHD8 CTNNB1 SERTAD2 MTREX FTO NFKB1 WDR70 CTSH SLC16A1 ARHGDIB SRPK2 RAB8A ATP11A PIK3CA ADK PIP4K2A RSRP1 LBR GLYR1 BICD1 RO60 RPRD1A MARK3 SIL1 TMCC3 SSB PSMB1 PIK3C2A KMT2C KIAA0319L AFG2A TBCA PSMB7 EIF4E YWHAG PIK3AP1 FARS2 TUT7 YTHDC1 STRBP TRIP11 SKIC3 EYA3 SMCHD1 FAM193A DDX42 DNM2 DNAJB14 COPG1 TYW3 YWHAB HS2ST1 HMGB2 PRPF40A FUS KHSRP RHEX BST2 SND1 RNF38 PACSIN2 SEC23B ERC1 ARL15 SPAG16 NR3C1 H2AC13 AKT3 WASF2 HERC5 SERBP1 SYNRG PI4K2B B3GNT2 CNOT6 SEPTIN7 ADAR NUMB GNAI2 OSBPL9 NUCKS1 CYP1B1 GOLGA4 ARPP19 SEL1L KSR1 CUL3 HSPD1 MRPS35 CTSS MORF4L1 GPCPD1 CD274 PDLIM1 APOBEC3G OGA GSK3B PITPNC1 SORL1 TNRC6B RSRC1 LPGAT1 CUL5 ANKRD44 MTA2 MPRIP ZRANB2 TAOK1 DLD H2BC14 RBPJ MLEC OXNAD1 KIFAP3 STAT3 MICU2 PIK3R5 MRPS31 TRA2A STAT6 DYRK1A SLC38A2 SPPL3 FAM13A COL19A1 FKBP15 STX7 DTNBP1 C2CD2 SFT2D2 NEK6 EIF3A H1-5 PPIP5K2 TMEM131 RPLP0 YEATS2 SWAP70 MCL1 BBS9 APOBEC3C VRK1 WDR37 PJA2 IARS2 H3C12 DIAPH1 ARIH1 CAND1 APBB2 KPNA1 RACK1 VMP1 TFDP2 RASA2 MAP2K6 ITGB1 H4C4 KHDRBS1 LRCH1 GAPVD1 NOLC1 FIP1L1 LNPEP SAMD8 DAP RPL35 H2BC3 TRIM38 LCORL HIVEP2 EPSTI1 CSE1L NSD1 IKZF3 KIF20B COPB1 FUBP1 CCT7 RPS19 SRRM1 TAF4B TRIM33 BNIP2 SLC7A1 ACSL1 FBXL17 STIM2 DPH6 RAB10 DBF4 ZNFX1 HYOU1 ATP13A3 RB1CC1 MTA3 VPS29 TNFAIP2 LRRK2 TFCP2 PIK3R3 CTNND1 TBCK SH3RF3 GGNBP2 GTF3C3 TBCEL RCSD1 ANKRD28 TTC17 FNDC3A CLIC4 RBL2 SEC31A NASP TEX9 DYNC1I2 RPL7A ZMYM2 PPM1A AFDN CARMIL1 SEPTIN9 ECT2 EIF3I TRPC4AP STARD13 AFF1 BTAF1 HNRNPL GAPDH STRAP ATOSA NFX1 RDX EZH2 DDB1 C1QBP PDIA4 FDFT1 HSD17B4 ERP44 RASSF3 STK38L RRM2 ASAH1 YWHAE HNRNPA1 FAM111A ANKIB1 CAMK1D GART DUSP16 SRPK1 ABCA5 SUZ12 WWTR1 XPC PNPT1 PELI1 SON GOLGB1 PSMD1 GSTP1 EP300 MAGI3 CTNNA1 ZNF267 SSH2 DCLRE1C PDLIM5 NCOA3 RPL3 IRAG2 RAN MDM4 OCIAD1 HNRNPF CPSF6 FNBP4 CLNK ATP2A2 ERGIC1 PSPC1 DLG1 CEP192 CYLD CALM1 EEF1A1 CD86 SOS1 ZNF277 NUP37 GATAD2B KDM4C PHACTR4 CERS4 DIPK1A ARSB EXOC4 AGFG1 ITSN2 XRCC5 NFE2L1 RRM1 CFAP54 SGPP1 HECW2 PRKCE TMSB10 RAB3GAP1 CAMKMT RRAS2 KLHL5 BPTF H2BC9 EAF2 TSR1 RTF1 HSP90AA1 MEF2C HNRNPM G3BP1 RANBP2 PTPRC CDC42BPB SHOC2 TCF25 POLR2B XRN1 RNF19A STAG1 AIM2 H2AC14 CENPE SLC10A7 SEC23IP FBL SLC25A40 SP140 ETFA EIF4G3 IQGAP2 AGK KDM3B CUL4A NT5C2 MCM8 CD164 POLR2A STAU1 MRPS27 SSH1 MFN1 ARL5A RPL11 TNIP1 PANK3 ANAPC4 ZNF148 CCNY CLPX DDHD1 GBP2 KIF1C KPNA4 ZDHHC17 XRCC6 CALCOCO2 PCMT1 NAA15 MIDEAS SLAIN2 BABAM2 NUBPL MTF2 PPIG SCAPER DCAF6 MRTFA ATXN2 RBBP4 NUP153 LCOR LDHB ARFGEF2 MDM2 EIF2AK2 BACH1 MTR SRGN ENO1 ATP5F1C SELENOI GOSR1 ACSL3 ERAP1 CDK17 MGA BLTP2 PDIA3 LDAH ZRANB3 H4C8 TAGLN2 DNAJC15 ZNF638 MDN1 XPO6 RIC1 TIA1 YLPM1 EIF4G2 SLMAP GOLM2 ABHD3 RHOA ARID1A XRN2 DENND3 ESF1 OXSR1 TRIM44 PAK2 EIF5B NKTR NFATC2 HDGF MOB3A RABEP1 TENT2 MTHFD1 RPS6KC1 SLC20A2 STX12 H2BC17 GPR137B CEPT1 TRIM14 ATP2C1 DDX10 POMP SUPT16H PPP4R3B TOP2A CLOCK VDAC1 TOPBP1 DLGAP5 PRDX3 ARHGAP15 ZNF318 KDM2B SNRNP200 NUDT4 RBM39 NPEPPS AARS1 PSMC3 SLC25A3 TNFRSF13B PMS1 H1-4 SPN NLK AKAP13 LATS1 FAR1 DGKH CASP3 B4GALT5 DGKD CNOT9 LAMC1 PDCD11 RAD21 EHBP1 RFTN1 HIPK3 COA1 BRAF MYO1E CAST PTBP1 RHOBTB3 CPEB4 GPBP1L1 SRP68 H2AC6 PAICS IARS1 PPP1R16B PPP4R2 EIF4H TJP2 STX8 PDSS2 KPNA2 MYO3B EIF4A1 ENTPD1 NID1 FOCAD NAMPT H2AC11 CEP350 DR1 ACBD6 GTPBP4 SEC24B ADIPOR2 NIN MED23 PHKB BMAL2 IL4I1 RTTN CCDC18 LONP2 PARP1 STRN3 GBP4 EIF3D THRAP3 ST6GAL1 RFC1 TXNRD1 MIB1 DSE MAP4K5 EPRS1 RHOH PKM CHST11 ZNF609 EED IFI16 YME1L1 EBI3 GLS AGO3 SSBP1 APPBP2 ELK3 PACS1 RNF111 ATP6V1A AHCTF1 H2BC5 PDS5B PTEN DNMT3A EXOC2 TMEM135 PTMA ZFYVE16 AP2B1 CDK12 RPN1 ANKRD13C FADS2 PCNX4 PLCG2 RAB3GAP2 PRRC2B DNM1L PRKRIP1 TTF2 PRKAR1A DDX1 VEZT MAPKAP1 PAPOLA RPN2 KNTC1 SET NT5C3A DNAJC1 RBM5 MATR3 MAPRE1 GEN1 HIF1A MYO6 NDUFS2 TLK1 YBX1 ADSS2 INSR GRB2 PLD1 MTHFD2L PSME2 AKIRIN2 DTL H3C2 GRK5 TAF15 GALNT18 SAMD9L RPL4 POGLUT1 CKAP5 CELF1 CCDC91 SNX1 SF3B2 MBP CYB5R4 NOL8 ARHGAP12 SEMA4A CCT2 ASCC1 CLIP2 TRMT11 HELLS SMAD3 SEC61A1 ME1 WNK1 B2M PSMD14 SMAP1 PCBP2 SGMS1 CNOT1 ARMH3 MARCKSL1 TCEA1 PRKDC ADNP DNAJB11 SRSF4 CDKAL1 NEDD1 HMGN3 NMT1 NAA50 LEMD3 POGZ DIP2B CLIP4 CYTH3 MEF2A CBLB CNTRL AHCYL2 HDAC9 RSL1D1 PTBP3 ERH FYTTD1 CHMP5 DENND11 SENP6 FOXN2 TMED5 SAMD9 IPO5 ADD1 HIBCH PUM1 NEDD4L IPO7 ILF3 PDE4B CSTF3 CCDC88A STARD4 SRSF5 H3C10 MALT1 INPP4A WDFY4 SKAP2 DNAJC7 FBXO11 NCF1 DDB2 PABPC1 ROCK2 S100PBP ZEB1 PHF20L1 NGLY1 DENR BLTP1 AFF4 ATIC EPC2 FAM91A1 CEP83 MOB1A GSPT1 POLK TM9SF3 NUDCD3 DDX6 ZC3H7A BLM VAV1 DOP1A EHD1 SLAMF1 DEK RSPRY1 LIN54 CANX COMMD1 CCNT2 PDE5A AGPS SF3B3 RAB21 CPEB3 ATR SRP72 MTHFD1L CEP152 GTF2I CCNI PCCA INPP5D ETNK1 MACO1 ATAD5 PLEKHG1 TTC27 ACYP2 GPI IGF2R RPTOR RAB7A ARID4A DDX5 CLEC16A ZNHIT6 ENSA ANP32A PRMT1 PHF20 ATP5MC3 MAN1A2 EZR PDS5A PTCD3 YWHAZ KRAS RCC1 ANKRD12 NCOA1 ATL2 COPA CTTNBP2NL LARP4 MNAT1 TRAK1 GNA13 DOCK10 HNRNPDL TIMMDC1 TET3 RB1 AKAP11 SMG7 NUP155 MAP4 VPS26A PPP1R21 RSF1 TMX1 ADAM19 ARPC1B NUP88 SRSF1 RBM6 GRIK4 NCK1 SMG6 ITFG1 PAG1 FRS2 CCDC88C CAPRIN1 MCU SUB1 CEP43 AMBRA1 TAX1BP1 NUDC MRPL3 CD46 ARL8B TRAPPC8 MAP3K5 NNT LIMA1 JAK2 LDHA PRPF8 TNFAIP3 ELL2 RBM27 CSDE1 SLC1A1 MYL12B MCM4 CMTR1 CCNL1 RSU1 PTP4A2 PAX5 NUP160 PDCD4 CHD3 RBBP6 ASXL1 PDIA6 FAM135A DIS3L2 ACAP2 CAP1 PRDX1 MAP4K3 TFRC MCMBP GANAB PPP1CB ZFR SLAMF7 RPLP2 EFTUD2 TFG OAS3 PCNP CDC27 WDR26 SPTBN1 ETF1 SRP54 GOLIM4 CACNA1E RCBTB2 H2AC12 MAP2K1 FNDC3B PAFAH1B2 RTRAF PFN1 PSMD11 SNAPC3 MASTL STIM1 IQCB1 AQR KAZN ELF1 WDR43 TRAM1 GBP1 CNBP PPARGC1B NFE2L2 ALPK1 RPS16 ERMP1 CAT MPHOSPH9 LPXN H2BC11 FRYL SMC3 N4BP2L2 RAB14 KPNA3 DYNC1H1 PHB2 LMNA PLCL2 HYCC1 CTCF GM2A MACROD2 RBM47 REST ZFP36L1 PPP4R3A IFI44 SCMH1 ANAPC5 PPIB EIF4A2 RAP1A PAIP2 NPAT TGOLN2 ARPC3 CHD7 ACADM IMMT DDX46 CNOT2 SETX KIF5B PPP6R2 TMBIM6 BLK VPS13B KPNA6 FLNB DDX21 SMAD2 MCCC1 CTDSPL2 HARS1 TRPM7 VPS50 FCRLA HNRNPH3 TMEM50A RAD51B RFX3 AATF SPG11 PARP9 P4HB PPP1CC RAC2 HECTD1 SRSF11 ABI1 SOS2 INTS13 EIF2S1 CLVS1 BAZ1A DCAF13 SLC25A12 SCAMP1 PHTF2 WDR7 EIF4G1 DARS1 SP100 ZCCHC7 MYH9 NF1 RALA CENPK PTPN13 PPFIBP1 TPM3 HDAC1 BLNK PRC1 SH3RF1 CCDC141 NUP188 GNL3 MTPN SREBF2 SF1 TRAF3 RPL35A CDK6 PSMB2 LARP1 SLC38A1 CCT6A GDI2 HTT TUT4 CDC73 TCF12 CD47 TAF3 EPHB1 ZDHHC14 GLCCI1 TENT4A PPP3CC H4C3 CRLF3 H4C5 AP1B1 EHD4 RORA DMXL2 DNA2 ARPC5 DENND4A PRIM2 GOT2 INVS HSPA5 LAT2 RFX7 STK4 KTN1 EPS15 RASGRP3 STK24 GRAP2 ATF5 TDRD3 OAS2 EPC1 SF3B1 PARP15 FHOD3 LYPLA1 FAM107B TMCC1 EWSR1 HECTD4 HK1 PDCD1LG2 GNG2 NFAT5 PUM3 WDR33 FMNL3 CDKN1A SENP5 RNF34 ZNF106 RCOR1 PICALM DNAJC3 ZMYM4 NARS1 EIF3J SUPT6H DENND1A ABCC1 ATF6 RRM2B CPAP POU2F2 STAM2 HNRNPU ZDHHC20 SREK1 ARHGAP30 ATF2 BAZ2A FXR1 H2AC8 ZBTB1 ADAM9 FBXW11 DNAJA1 SMAP2 NBEAL1 AZIN1 ACACA MAN1A1 SNX25 PARN FMNL2 TWSG1 ERO1A LARP4B TKT RPL37A IL6ST RILPL2 PBX3 TRAPPC10 PCBP1 DENND2D SAMD12 TNPO1 CD226 TIAM2 TARS1 SPAG9 REV1 HNRNPR CD79A MACROH2A1 FOXJ3 H3-3B BTG1 H2BC12 METAP2 TCF20 STAT1 SCAF11 HDLBP MDH1 WASHC3 H3C11 NUP205 B4GALT1 PSMD2 AHNAK MAP2K5 TNFAIP8 BTBD9 PTGES3 CD58 IFNGR1 SLC38A9 ATXN10 NAT10 SEC13 DAAM1 ORC3 ITCH MSI2 RAB6A RAB11A OSBPL3 RGL1 SYNE2 ACAT2 LMAN1 ST3GAL2 SBNO1 CHD4 HVCN1 PPA2 BTF3 CFL1 HADHB CLINT1 MYO5A PPM1B FOXO3 CCT4 CAPZA1 FAM168A CTNNBL1 SMARCC1 H2AC4 FCER2 RPA1 BMPR1A CLCN3 LAMP3 ANKRD26 IFIT1 NT5DC1 ATP1B3 RABGAP1L GPR15 DECR1 ARCN1 CBL FARP2 RPL19 HIVEP1 SMARCA4 TXNDC11 TRIM22 VPS13C RNF145 SP110 NRDC CDYL KIF3A MAN2A1 ACTN4 AGPAT5 HADHA NCOA2 WDR36 EMC2 OS9 MAPK14 MED1 KCMF1 DDX17 TMEM131L WARS1 CORO1A REV3L RAD50 FDPS SNX4 MYO1D H3C3 DRAM1 GIGYF2 PMAIP1 RERE ATP5PB IFNAR2 PIKFYVE ETV6 IDE PSEN1 SNX29 MED13 PPP6R3 TCP1 SKAP1 RESF1 ANKRD33B HERC1 RTN4 ESCO1 RELCH CD44 CCT8 RAB8B H2AC16 CSNK1G3 SCAF8 CDC42 ABCD2 YWHAQ EDEM1 LCP1 YARS1 ATAD2B COX6C OSBPL8 ARHGAP17 FANCL ANXA6 SMU1 CD38 RNF216 ZC3H13 EPB41L5 MAP3K7 XPO4 CD48 KAT6B RPS14 TPI1 TM9SF2 MTMR3 NSRP1 KIF13B HIVEP3 RASSF5 EIF5 FANCC DENND5A NUFIP2 DTX3L CAMK4 NSMCE2 CORO1C CSTPP1 ARHGAP22 ATP6V0E1 NRG2 ATP8A1 HSDL2 TLN1 SEMA7A TICRR OTULIN RHEB MTOR CCT3 TLR1 EEA1 PDXDC1 C2CD5 MBTD1 ACTG1 ST3GAL6 SUSD6 BMPR2 PTPN11 NTRK2 PDCD6IP RPS6KA2 TM7SF3 PTPN6 VDAC3 XPR1 TLR10 HCLS1 ANK2 E2F7 CAB39 IFI44L NFYC TAOK3 TXLNA FLI1 AFTPH CDC37 CD74 NHSL1 RNF168 DGLUCY NCAPG PEX5L HDAC2 SETD5 NSD2 CD70 CD80 AP3D1 BCAS3 KPNB1 ACLY ERO1B DIPK2A MAPK6 RAPGEF1 SFSWAP ASAP1 GPR183 METTL8 CCNC KIAA1958 SMARCC2 RAPGEF2 HIPK2 NCKAP1L H1-3 TIAL1 CAMK2D TIGAR ARID2 CDC42EP3 RANBP9 MTHFD2 MPZL1 MSH6 BRD10 H1-2 EIF3L KIAA1217 WIPF1 NFKBIA ARFIP1 CARS1 KCNN3 VWA8 HSPA9 ZNF407 DCP2 RAB1A H3C7 TEC CCAR1 CERT1 CEP55 PPTC7 RABGAP1 ADARB2 ERBIN LYST SLTM ACTR2 SRSF3 AP3B1 SYNCRIP MANBA PIBF1 MCCC2 NACA NUP98 SEC63 TNRC6A STAT2 PTPRA ANP32B FER ADAM22 GTF3C1 ZNF652 STK10 WDR12 ADAMTS6 ATM ABTB2 H3C8 PARP14 EPB41 CHD6 PAFAH1B1 PLAC8 GON4L FUT8 CPLANE1 RFC3 ARHGEF7 TACC1 H3C4 IRF4 TPM4 RALGAPA1 VPS8 HEATR1 SIPA1L1 PIP5K1A GLG1 P4HA1 PRKCH IGF2BP3 ZNF827 RIPOR2 SCARB1 CBX3 SLAMF6 RARS2 PIK3CD NEK1 RGS20 LHFPL2 CBX5 KIF11 ZFAND3 PSMA4 TIPARP PSIP1 ATAD2 FYN TMEM123 ACTN1 R3HDM1 BLVRA MELK CENPP CLSTN1 VPS54 TCERG1 LAMP1 RSRC2 WASHC4 ZBTB38 BCKDHB TLK2 NR6A1 ATP5F1B GBF1 ABL1 NFKB2 KIF21A RPRD2 CNOT4 PIAS1 RPS6 MRE11 HSD17B12 WRN HSPA4 ALMS1 MSH2 CPSF2 SUPT5H OLA1 NUCLEOLIN RUNX3 MIS18BP1 GNAI3 MYL12A ASH1L CPOX
